Paper: PMC9929443
Gene lists read by software from the paper's tables and supplementary files (Rummagene). Names were converted to human gene symbols, whatever the organism studied; row order is not kept.

Column: mmc1.docx-0-Gene_Symbol
Caption: Multimedia component 1
Genes (95): TPBG EPCAM LAMB1 TIMP4 TIMP2 CDKN2A TSHR TIAM1 CD44 RBL1 BRMS1 MGAT5 CTBP1 RHOC EPHB2 CEACAM1 HRAS TGFBR2 SET HPRT1 MMP14 SERPINE1 ERBB2 NME1 RET CXCR4 DCC FGF2 HGF CASP8 MMP3 ITGB3 KRAS GNRH1 SNCG CTNNA1 MTA1 NCAM1 NR4A3 PTGS2 SSTR2 GAPDH SYK MTSS1 RBL2 FGFR4 MET TWIST1 TGFB1 LYPD3 FAT1 FXYD5 CTSK MMP2 KISS1R TCF20 PTEN CDH1 VEGFA MMP1 TP53 PECAM1 FN1 NF2 S100A4 TNFSF10 DAPK1 MCAM HTATIP2 KISS1 ETV4 PNN MMP9 MMP7 MTA2 IL1B TIMP1 MYC SMAD4 IGF1 VEGFC PSCA CCL7 TMPRSS4 SERPINB5 MMP10 APC RB1 IL18 CCN4 HPSE CXCL12 GUSB SMAD2 CD82
